Source: Rummagene, which extracts columns of genes from supplementary tables. Genes are given as human symbols even where the study used another organism, and not in the table's order.

Genes (34): BCORL1, BTG2, AMER1, ARID1A, BCL2L2, ATRX, ATR, AXIN1, ASXL1, BRD4, CARD11, BRCA1, BCOR, AKT3, AKT2, ACVR1B, BRIP1, BCL2, BRCA2, BTG1, CALR, BCL2L1, BARD1, AR, ALOX12B, AURKA, ARFRP1, AURKB, ATM, BAP1, BCL6, AXL, EMSY, APC
Column: pone.0237802.s001.docx-0-ABL1_Exons_4-9
Caption: sensitivity through deep sequencing coverage (referred to as the standard sensitivity region). Refer to **S1 Table**  The assay interrogates 324 genes, including 309 genes with complete exonic (coding) coverage and 15 genes with only select non-coding coverage (indicated with an *); 75 genes (indicated in bold) are captured with increased sensitivity and have complete exonic (coding) coverage unless otherwise noted.(DOCX)  Click here for additional data file

Genes (38): CDKN1A, CTNNA1, CIC, DDR1, DAXX, CDKN2B, CCND2, CDK6, CXCR4, CCND3, CDKN2C, CSF3R, CTCF, CUL3, CDKN2A, CDK12, CDH1, CREBBP, CDK4, CDKN1B, CRKL, CHEK2, CDK8, CBL, CDC73, CD70, CD79A, CD274, CEBPA, CCNE1, CCND1, CSF1R, CD22, CBFB, CYP17A1, CUL4A, CD79B, CHEK1
Column: pone.0237802.s001.docx-0-CASP8

Genes (29): EP300, ERG, DIS3, ERRFI1, EED, EPHA3, TENT5C, FGF12, EPHB1, FGF14, FAS, ERBB4, FGFR1, FANCL, ERBB2, FANCA, FGF3, DNMT3A, FBXW7, EPHB4, FANCC, FANCG, FGF19, FGF10, ERCC4, FGF6, FGF4, DOT1L, FGF23
Column: pone.0237802.s001.docx-0-DDR2_Exons_5_17_18

Genes (30): IRF2, ID3, FOXL2, HSD3B1, GSK3B, HDAC1, JUN, IRS2, JAK1, FLCN, FLT1, FUBP1, H3-3A, IKBKE, GRM3, INPP4B, GATA4, GABRA6, IRF4, IKZF1, HGF, HNF1A, GNA13, FH, IGF1R, KDM6A, KDM5C, GATA6, GATA3, KDM5A
Column: pone.0237802.s001.docx-0-FGFR4

Genes (31): MYCL, MLH1, MDM2, MET, KRAS, MAP3K13, MSH2, MRE11, MED12, MEN1, MYCN, MAPK1, MDM4, MYC, MST1R, KEAP1, MAP2K4, KEL, LYN, MUTYH, MERTK, MAP3K1, MEF2B, MITF, MCL1, KLHL6, MSH6, MKNK1, MSH3, LTK, MTAP
Column: pone.0237802.s001.docx-0-KDR

Genes (30): PARP2, NBN, PDCD1LG2, NOTCH3, POLD1, NT5C2, POLE, P2RY8, PMS2, NF1, NF2, PIK3C2B, PARP3, NFE2L2, PARP1, PIK3C2G, PPARG, PAX5, PDCD1, PALB2, NOTCH1, NFKBIA, PIK3CB, NKX2-1, PBRM1, PPP2R1A, PRKN, PIM1, PIK3R1, PDK1
Column: pone.0237802.s001.docx-0-MYD88_Exon_4

Genes (34): SMAD2, RAD54L, RPTOR, PTCH1, SDHB, SETD2, RAD51B, QKI, RNF43, PTEN, SDHD, PRKAR1A, RAD51, SDHA, SDHC, PRDM1, RAD51D, RICTOR, REL, RARA, PTPN11, RAC1, PTPRO, SGK1, SF3B1, PRKCI, SMAD4, SMARCA4, RB1, RBM10, RAD51C, RAD52, RAD21, SMARCB1
Column: pone.0237802.s001.docx-0-PPP2R2A

Genes (33): STAG2, TEK, STK11, U2AF1, TNFAIP3, TSC2, SPOP, SOCS1, TP53, TNFRSF14, STAT3, XRCC2, SOX2, TYRO3, WT1, SUFU, TSC1, NSD2, SOX9, SPEN, SYK, ZNF703, NSD3, SRC, TGFBR2, TBX3, XPO1, ZNF217, SNCAIP, TIPARP, VEGFA, VHL, TET2
Column: pone.0237802.s001.docx-0-SMO

Paper: PMC7518588
